Source: Rummagene, which extracts columns of genes from supplementary tables. Genes are given as human symbols even where the study used another organism, and not in the table's order.

Genes (9): ACTB, B2M, CDC73, GAPDH, HMBS, PPIA, RPL13A, RPLP0, TBP
Column: pone.0095974.pdf-1-geNorm; pone.0095974.pdf-1-NormFinder; pone.0095974.pdf-2-geNorm; pone.0095974.pdf-2-NormFinder; pone.0095974.pdf-3-NormFinder

Paper: PMC4002476
